Source: Rummagene, which extracts columns of genes from supplementary tables. Genes are given as human symbols even where the study used another organism, and not in the table's order.

Genes (5): CLOCK, GAPDH, BMAL1, CRY1, PER1
Column: nbrr-47-865.nxml--Gene
Caption: Detailed results are presented in Table **2**  Mean values representing the effect of two concentrations (5 and 20 μM) of haloperidol and olanzapine on fold change in expression of the investigated clock genes in glioblastoma cell cultures5 μMCLOCKBMAL1PER1CRY1

Paper: PMC5044774
